Source: Rummagene, which extracts columns of genes from supplementary tables. Genes are given as human symbols even where the study used another organism, and not in the table's order.

Genes (350): ACVR1B ADCY1 ADCYAP1R1 AGL AHI1 AK5 AKAP5 AKAP9 ALX1 AMER1 AMN1 ANAPC1 ANKRD11 ANKRD50 ANO5 APC APPL1 AQP9 AREL1 ARFGEF2 ARFGEF3 ARHGAP12 ARHGAP6 ARHGEF7 ASB6 ASB7 ASB9 ATF6 AVL9 B3GLCT BAIAP2 BCAT1 BCL10 BCL2L13 BLTP3B BRWD1 BRWD3 BTBD3 CALCB CAMSAP1 CASD1 CCDC12 CDK18 CDYL2 CEP104 CEP162 CHSY3 CLMN COBL COL17A1 CRACR2B CRAMP1 CRAT CSRNP1 CSRNP3 CYGB CYLD CYTL1 DCLK3 DCPH1 DCX DEAF1 DGKQ DISP3 DMXL1 DRD4 DSC1 DSEL DUSP5 EFNB2 EGF EGR1 EGR3 EGR4 EHMT1 ELOVL2 EML5 ENC1 EPB41L4B EPG5 EPS8 ERGIC1 FAM107A FAM117B FAM120B FAM13A FAM168A FAM171B FAT1 FGD6 FRMPD4 FRRS1L FYCO1 GABRA5 GABRA6 GARNL3 GCC2 GDA GEMIN5 GLCE GLI3 GLRA3 GLYR1 GOLGB1 GPATCH2L GPATCH8 GPD2 GPR63 GRIA1 GRIN1 GRIN2A GRIN2B GRIN3B GRIP2 GTF3C1 HACD3 HEATR3 HECA HGD HIVEP2 HSPA13 HTATSF1 HTR2C HTR4 HTT HVCN1 INPP4A INPP5D INSR INSYN2A ITGA1 ITGBL1 ITPKA JMJD4 KCNA1 KCNA5 KCNG3 KCNQ3 KCNQ5 KCNRG KCNS2 KCNT1 KCTD7 KDM1B KDSR KIAA0319 KIAA1549L KIF3A KIF3B KIT KLHL18 KMT2A KNTC1 KSR1 L2HGDH LARS2 LASP1 LCLAT1 LEKR1 LETM1 LMLN LPGAT1 LPIN1 LPIN2 LPL LRIG2 LRP8 LRRC7 LRRC8C LRRK2 LSM11 LZTS1 MANEA MAPKBP1 MCM9 MFSD11 MGAT4A MICU2 MIDEAS MIGA2 MOV10L1 MTMR6 MYSM1 NALCN NAPG NAV1 NCBP3 NEB NF1 NFX1 NGEF NLGN1 NOXA1 NSD1 NUDT12 NWD2 OPHN1 OPRD1 OPRM1 OTOF P2RY1 PAK6 PBRM1 PCLO PCNX2 PDE10A PDE2A PDE9A PEAK1 PGBD5 PHC1 PHC3 PHEX PHF2 PIAS2 PIK3R1 PIKFYVE PIN1 PLEKHA2 PLK2 PPFIBP1 PPIP5K2 PPM1L PRDM15 PRICKLE1 PRLR PRMT8 PTAR1 PTEN PTN PUS10 R3HDM1 RAB23 RAB3GAP2 RABL6 RAD54L2 RALGAPB RAPGEF1 RBSN RGS10 RGS14 RHOH RHOV RICTOR RNF168 RNF19A RNF216 RPS6KC1 RRP1B RSBN1L RTEL1 SACK1C SACS SAE1 SAMD12 SAMD8 SEL1L SETD7 SGPP1 SGTB SHANK2 SIPA1L1 SLC25A21 SLC25A27 SLC43A2 SLCO5A1 SLITRK5 SLITRK6 SLK SMG5 SMPD3 SPECC1L SPIRE1 SPON1 SPTLC1 SRL SSH2 SSTR2 ST8SIA5 STAM STIM2 SUPT6H SYNDIG1L SYNJ1 SYT13 SYT16 SYTL5 SZT2 TBC1D2B TBC1D9 TDG TMEM106B TMEM130 TMEM179 TMEM184B TMTC3 TMTC4 TNFRSF19 TNNT2 TNR TPR TRAF5 TRHDE TRIM23 TRIP11 TRPC6 TRPM2 TSC2 TTBK1 TTC33 TTPAL UBE2O UBE3B UBE3C UBR1 UBTF USP24 USP40 USP48 UST UVSSA VASH2 VPS18 WDR53 WDR7 WDR82 WFS1 WIPF3 XDH XPO4 XPO5 XRN1 YLPM1 ZBTB11 ZBTB34 ZBTB37 ZBTB5 ZC3H12B ZC3H12C ZDBF2 ZDHHC21 ZDHHC23 ZFYVE26 ZFYVE9 ZMAT3 ZNF518B ZNF609 ZNF770 ZNF804A ZRANB1
Column: GBB-23-e12908-s002.xlsx-Top_350_Upreg_OGs-gene_s_names

Genes (350): ABCF3 ACAD9 ACADL ACADM ACSS2 ACSS3 ACTR10 ADCY8 ADNP2 AK8 ALDH2 ALDH9A1 ALG3 ANAPC5 ANGEL2 APAF1 ARAP1 ARB2A ARHGAP29 ARSK ATAD1 ATP23 AZIN2 B3GNT9 BBS2 BBS7 BET1L BLZF1 BMP3 BST1 C1QTNF4 CAPN15 CARS2 CCDC137 CCDC167 CCDC59 CCNC CD47 CDC42 CDH20 CDK10 CDK5R2 CEP41 CFAP36 CHFR CHMP5 CHRM2 CLSPN CNOT11 CNOT2 COCH COG1 COMMD9 COTL1 CRH CSPP1 CSTF1 CSTF3 CTNNBIP1 CTNNBL1 CTNS CTSB CXCR4 CXXC4 DAG1 DBT DCAF4 DDX1 DEPDC7 DHCR7 DHX15 DNAJA4 DOT1L DRC4 DRG2 DTNBP1 DYNC2I2 ECHDC3 EHHADH EIF2B3 EIF3I EIF3L EIF4H EMILIN2 ENTPD2 EPHA10 ERGIC2 ERP44 FAAP100 FAIM2 FAM167A FAM20A FARS2 FBXO33 FBXO7 FBXO9 FGFRL1 FH FIP1L1 FKBP7 FLCN FNDC1 FUBP3 GAR1 GBE1 GCLM GFM2 GLDC GOLIM4 GPR137C GPX7 GTF2E1 GUCD1 GUF1 HADH HBS1L HDAC3 HEMK2 HEPACAM HIBADH HIBCH HINT3 HPS6 HS2ST1 HSCB HSDL2 IFT27 INHBB IRF2 IRF2BPL JAM3 KANK1 KANSL2 KCTD3 LACTB LAPTM4A LIMCH1 LIPG LRRC38 LRRC59 LRRC8D LSM3 LY75 MAB21L3 MALSU1 MAP3K8 MARCHF7 MCM6 MED16 MED31 METTL6 MICALL1 MKS1 MLF1 MMP15 MORF4L1 MRPL57 MRPS10 MSTO1 MTIF2 MTM1 MXD4 NCKAP5L NDFIP2 NECTIN3 NEK6 NFE2L3 NKAPD1 NKD1 NKX2-1 NMD3 NOC4L NPHP3 NR0B1 NR1H3 NRIP1 NSDHL NTS NUB1 NUP37 NUP88 NXPH2 ODF2 ORC3 OSCP1 OSTM1 OTULIN OXNAD1 OXSM PAN2 PAXIP1 PCGF1 PDAP1 PDCD10 PDCD2L PDCD4 PDSS1 PEX3 PFDN4 PHACTR4 PHF12 PLA2G6 PLEKHO2 PLK3 PM20D1 POFUT2 POFUT3 POGLUT2 POLQ POLR1C POLR2D POP1 POU2F1 PPIE PPP1R3C PROS1 PRSS23 PRXL2A PRXL2C PSMD8 PSMG1 PSMG3 PSPC1 PTGR3 PTK7 PTPN9 PTPRK PUF60 QRSL1 RAB12 RAB2A RABL2A RAMAC RAP1GDS1 RBM20 RBM22 RECQL RIDA RILPL2 RNASEH2B RNF13 ROGDI RPA1 RPE65 RPN1 RPN2 RRM1 RSPRY1 RUVBL1 RWDD1 RYK SAG SAV1 SCOC SEC24D SERPINH1 SETD1B SF3A3 SGPL1 SH2D3C SIKE1 SIL1 SKIDA1 SLC12A3 SLC13A3 SLC20A2 SLC25A20 SLC29A3 SLC30A1 SLC33A1 SLC35B2 SLC46A3 SLC4A2 SLC6A8 SNRPD3 SOD2 SPAG1 SPART SQLE SREBF1 SRP14 SRPRA SRRM1 SRSF2 ST3GAL4 STARD8 STON1 SUN2 SYNDIG1 SYNPR SYT10 TAB1 TADA2A TAFA4 TBC1D19 TEX9 TFG TGFBI TICRR TIE1 TIMP3 TMEM121B TMEM163 TMEM208 TMEM209 TMEM216 TMEM255B TMEM26 TMEM267 TMEM41A TMEM70 TMEM8B TMPRSS9 TPD52L2 TRAF7 TRAPPC13 TRMT44 TTK TXNDC15 TXNDC9 U2AF1 UBE4A UBL3 UBLCP1 UBXN2A UGDH UGP2 UNC119B UNCX USP16 VEZF1 VPS37A WDR18 WDR4 WDR41 WDR75 WNK4 XRCC6 XRN2 ZCCHC4 ZCCHC8 ZCRB1 ZEB2 ZFYVE21 ZGRF1 ZMYND10 ZNF276 ZNF598 ZW10 ZYX
Column: GBB-23-e12908-s002.xlsx-Top_350_Downreg_OGs-gene_s_names

Genes (700): ABCB6 ABCF3 ACAD9 ACADM ACKR3 ACSS2 ACSS3 ACTR10 ADCY1 ADCYAP1R1 ADI1 AGL AHI1 AK5 AK8 AKAP5 AKAP9 ALDH2 ALDH9A1 ALG3 ALOX5 ALPK3 ALX1 AMER1 ANAPC1 ANKRD11 ANKRD50 ANO5 APC APPL1 AQP9 AREL1 ARFGEF3 ARHGAP12 ARHGAP6 ARHGEF7 ARMC3 ARNT2 ARPC2 ARSK ASB6 ASB7 ASB9 ASPN ATAD1 ATAD2B ATOSB AZIN2 BAIAP2 BCAT1 BCKDK BCL10 BLTP3B BLVRA BMP3 BRK1 BRWD1 BRWD3 BST1 BTBD3 C1GALT1 CALCB CAMSAP1 CAMSAP2 CAPN15 CAPZB CBFB CCDC12 CCDC167 CCDC39 CCDC59 CCDC91 CDC42 CDCA7L CDK18 CDK5R2 CDKN1B CDYL2 CEP162 CEP250 CEP41 CFAP70 CGRRF1 CHFR CHMP5 CHST15 CHSY3 CIDEA CLDND1 CLMN CLPTM1L CLXN CMKLR1 CNNM1 CNOT2 COBL COCH COG1 COG3 COG6 COL17A1 COMMD9 COTL1 CRADD CRAMP1 CREG1 CRH CRIPT CS CSPP1 CSRNP1 CSRNP3 CSTF1 CTNNBIP1 CTNNBL1 CTSB CTTNBP2 CUEDC2 CXXC4 CYGB CYLD DAZAP1 DCAF4 DCAF7 DCLK3 DCPH1 DCX DDX1 DEAF1 DENND2A DENR DEPDC7 DGKQ DISP3 DLG2 DMXL1 DNAJA4 DNAJC18 DOK7 DOT1L DPCD DRC4 DRD4 DRG2 DSC1 DTNBP1 DUS1L DUSP5 DYNC2H1 DYNLT1 EEF1AKMT2 EFHC1 EFNB2 EGF EGR1 EGR3 EGR4 EHHADH EHMT1 EIF2B1 EIF3A EIF3I EIF3L EIF4H ELOVL2 ELOVL5 ELP6 EMILIN2 EML5 EMSY ENC1 ENTPD2 EPB41L4B EPG5 EPS8 ERCC6L ERGIC1 ERGIC2 ERP44 ETFA EXD2 FAAP100 FAIM2 FAM107A FAM117B FAM120B FAM13A FAM167A FAM168A FAM204A FAM32A FAT1 FBXO33 FGB FH FLAD1 FNTA FOXJ2 FRRS1L FYCO1 GABRA5 GAL3ST1 GAR1 GASK1A GCAT GCC2 GCLM GDA GEMIN5 GFM2 GGCT GLCE GLG1 GLI3 GLO1 GLRA3 GLRX2 GOLGB1 GPATCH2L GPATCH8 GPR37 GRIA1 GRIN1 GRIN2B GRIN3B GRIP2 GRPR GRTP1 GSDME GTF2E1 HACD3 HADH HBS1L HDAC3 HEATR3 HECA HEMK2 HEY2 HGD HIBCH HID1 HINT3 HIVEP2 HMBS HS2ST1 HS3ST1 HSPA13 HSPA9 HTATSF1 HTR2C HTR4 HTT IBA57 IDS IFT122 IFT27 IFT57 IGFBP3 IL2RB INPP4A INPP5D INSR INSYN2A IRF2 IRF2BPL ITGA1 ITGBL1 ITM2A ITPK1 ITPKA ITPR3 ITPRIPL2 JARID2 JMJD4 KANSL2 KCNA1 KCNA5 KCNG3 KCNH7 KCNQ3 KCNQ5 KCNRG KCNS2 KCNT1 KDM1B KDSR KIAA0319 KIAA1549 KIAA1549L KIF3A KIF3B KLHL18 KLHL26 KLHL8 KMT2A KNTC1 KSR1 LAPTM4A LARS2 LASP1 LCAT LCLAT1 LETM1 LMLN LMTK2 LPIN1 LPIN2 LRATD2 LRIG2 LRP8 LRRC59 LRRC7 LRRC8B LRRC8C LRRK2 LSM11 LY75 MAB21L3 MALSU1 MANEA MAP2K7 MAP3K2 MAPKBP1 MCM6 MCM9 MED16 MED18 MEGF9 MEMO1 METAP1 METTL6 MFSD11 MGA MGAT2 MGAT4A MICU2 MIDEAS MIGA2 MKS1 MLC1 MLF1 MMP15 MORF4L1 MOSPD2 MOV10L1 MRPL57 MRPS10 MSTO1 MTIF2 MTMR6 MTO1 MTPN MXI1 NABP1 NALCN NAPG NAV1 NCBP3 NCKAP5L NDFIP2 NEB NECTIN3 NEK6 NF1 NFXL1 NGEF NIT2 NKD1 NKX2-1 NLGN1 NMD3 NOXA1 NR0B1 NR1H3 NSD1 NSDHL NSMCE1 NTS NUB1 NUDT12 NUDT14 NUDT21 NUDT6 NUP133 NUP37 NUP88 ODF2 OPHN1 OPRD1 ORC3 OTOF OTULIN OXNAD1 OXSM P2RY1 P2RY14 P4HA3 PAK6 PBRM1 PCGF1 PCLO PCNX1 PCNX2 PDAP1 PDCD2L PDE10A PDE12 PDE2A PDE6D PDE9A PDIA4 PDP2 PDSS1 PEAK1 PFDN4 PGBD5 PHC1 PHC3 PHEX PHF2 PIK3R1 PIKFYVE PIN1 PLA2G6 PLAT PLEKHA2 PLEKHF2 PLEKHO2 PLK3 PLPP3 PM20D1 POFUT2 POGLUT2 POLR1C POLR2D POLRMT PPIE PPM1L PPP1R21 PRDM15 PRICKLE1 PRKAR2B PRRG1 PRRG3 PSMG1 PSMG3 PTAR1 PTK7 PTPRK PUF60 PUS10 QRSL1 R3HDM1 RAB23 RAB3GAP2 RABL2A RABL6 RAD54L2 RALGAPB RAMAC RAP1GDS1 RB1CC1 RBM22 RBM41 RBM5 RBSN RCOR1 RECQL RFK RGS10 RGS14 RHOH RHOV RICTOR RIDA RILPL2 RNASEH1 RNASEH2B RNF126 RNF13 RNF168 RNF19A RNF216 ROGDI RPL11 RPN2 RPRD2 RPS6KC1 RRBP1 RRP1B RSBN1L RUVBL1 RWDD1 RYK SACK1C SACS SAE1 SALL1 SAMD8 SAV1 SBNO1 SCARB2 SCP2 SEC24D SEL1L SELENOI SEMA4B SERPINH1 SETD7 SF3A2 SGPL1 SGPP1 SGTB SH3BP2 SH3BP4 SHQ1 SHROOM2 SIL1 SIPA1L1 SKIDA1 SLC12A3 SLC20A2 SLC25A1 SLC25A20 SLC25A21 SLC25A27 SLC25A29 SLC29A3 SLC30A1 SLC33A1 SLC43A2 SLC4A1 SLC4A2 SLC6A15 SLC6A8 SLCO3A1 SLCO5A1 SLITRK5 SLITRK6 SLK SMAD5 SMARCD2 SMG5 SMPD3 SNRPD3 SOD2 SOD3 SPAG1 SPECC1L SPIRE1 SPON1 SPRY2 SPTLC1 SREBF1 SRGAP2 SRL SRP14 SRSF2 SSBP1 SSH2 SSTR2 ST3GAL4 STAM STARD3 STARD8 STIM2 STK11 SUGT1 SUN2 SUPT6H SYNDIG1 SYNDIG1L SYNJ1 SYNPR SYT10 SYT13 SYT16 SYTL5 TAF2 TAFA4 TBC1D19 TBC1D2B TBC1D9 TDG TECPR2 TEX264 TEX9 TGFBI TGIF1 TICRR TIMP3 TJP2 TLNRD1 TMEM106B TMEM121B TMEM130 TMEM131 TMEM179 TMEM184B TMEM208 TMEM216 TMEM248 TMEM255B TMEM267 TMEM41A TMEM70 TMEM8B TMEM97 TMTC3 TMTC4 TNFRSF19 TNNT2 TNR TP53INP2 TPD52L2 TPR TRAF5 TRHDE TRIP11 TRMT44 TRPC6 TRPM2 TTBK1 TTC28 TTC33 TTK TTPAL TXNDC9 TYW5 UBE2G1 UBE2G2 UBE2O UBE3B UBE4A UBL3 UBR1 UBTF UBXN2A UCHL5 UGDH UGP2 UNCX USP16 USP24 USP37 USP40 UST UTP15 VASH2 VEZF1 VGLL3 VGLL4 VPS18 VPS37A VWA3A WDR18 WDR4 WDR7 WDR82 WIPF3 WNK4 WWC3 XDH XPO4 XPO5 XRCC6 XRN1 XRN2 XXYLT1 XYLT2 YJU2 YLPM1 ZBTB11 ZBTB34 ZBTB37 ZBTB41 ZBTB43 ZC3H12C ZCCHC4 ZCCHC8 ZDBF2 ZDHHC21 ZDHHC23 ZDHHC5 ZEB2 ZFAND6 ZFYVE21 ZFYVE26 ZFYVE9 ZGRF1 ZMAT3 ZMYND10 ZNF518B ZNF592 ZNF598 ZNF609 ZNF770 ZNF804A ZRANB1 ZYX
Column: GBB-23-e12908-s002.xlsx-STRING_Mapping-queryItem; GBB-23-e12908-s002.xlsx-STRING_Mapping-preferredName

Paper: PMC11271255
